Source: Rummagene, which extracts columns of genes from supplementary tables. Genes are given as human symbols even where the study used another organism, and not in the table's order.

Genes (7): FASN ALDH1A1 TNFRSF11A MT-CO2 ERBB2 SLC2A1 CA9
Column: 13058_2025_1966_MOESM1_ESM.pdf-0-IHC

Paper: PMC11929273
